Paper: PMC8028707 (part 4 of 5)
Gene lists read by software from the paper's tables and supplementary files (Rummagene). Names were converted to human gene symbols, whatever the organism studied; row order is not kept.

Column: 12864_2021_7505_MOESM1_ESM.xlsx-Supp_T4_archaic_modern_human-Unnamed_10
Genes (1409): AADACL4, AANAT, ABCC2, ABCE1, ABCG5, ABHD14A, ABHD14B, ABITRAM, ABLIM3, ACAN, ACSL1, ACSM5, ACTN1, ACVR1B, ADAMDEC1, ADAMTS14, ADAMTS5, ADAMTSL2, ADAP1, ADCK1, ADCY10, ADCY6, ADD2, ADGRL4, ADM5, ADPRH, ADRA1D, ADRB2, AFAP1L1, AGXT, AHCYL2, AIDA, AIFM2, AIG1, AJAP1, AKAP10, AKIP1, AKT1, ALDH3A1, ALDH4A1, ALDOC, ALKBH3, ALPK1, AMFR, AMIGO1, AMPH, ANAPC10, ANAPC11, ANGPTL5, ANKLE2, ANKRD26, ANKRD52, ANKS1B, ANKUB1, ANO8, ANTKMT, ANXA10, ANXA11, ANXA7, AP1AR, AP2S1, AP5Z1, APLP1, APOBEC3H, APPL2, ARF1, ARFGAP1, ARFGAP3, ARFIP1, ARHGAP23, ARHGAP36, ARHGEF12, ARHGEF17, ARHGEF33, ARHGEF9, ARID5B, ARL8B, ARMH3, ARPC5L, ARSJ, ASCC3, ASCL3, ASPHD2, ATF3, ATG4B, ATIC, ATP13A5, ATP1B2, ATP5MJ, ATP6V0E2, ATP6V1B2, AVPR1B, AWAT2, AZU1, B3GALT2, BANF2, BARX2, BAZ2B, BBS2, BBS5, BCAR1, BDKRB1, BET1, BFSP1, BHLHE40, BIRC2, BLVRA, BMP1, BNIPL, BOC, BPHL, BRAF, BRD2, BRIX1, BROX, BRPF3, BTBD16, BTBD7, BTLA, C10orf105, C10orf67, C11orf16, C11orf96, C14orf132, C18orf54, C1QTNF1, C1QTNF3, C1orf210, C1orf35, C20orf202, C2CD2, C2orf15, C3orf52, C4orf17, C4orf50, C5orf24, C5orf47, C5orf63, C6orf132, C9, C9orf43, CA5A, CACNA2D4, CACNG6, CALR3, CAMK1, CAMK1G, CAMK2D, CAMLG, CAPN2, CAPZB, CARD11, CASP5, CATSPER3, CATSPERG, CBLC, CCDC146, CCDC33, CCDC38, CCDC69, CCDC80, CCDC86, CCL1, CCL13, CCL16, CCL28, CCN6, CCNDBP1, CCR2, CCR4, CCR7, CCSER2, CD109, CD1B, CD209, CD244, CD36, CDAN1, CDC50B, CDC73, CDH19, CDH26, CDHR1, CDK10, CDK16, CDK19, CDK2, CDK4, CDNF, CDPF1, CDS2, CEBPZ, CECR2, CELA2B, CENPP, CENPU, CEP126, CEP55, CEP72, CERK, CFAP157, CFAP44, CFAP46, CFAP73, CGNL1, CHCHD10, CHD3, CHEK1, CHIC1, CHMP1A, CHRNA3, CHRNA4, CHRNB4, CHST7, CHST8, CIAO1, CIC, CIMAP2, CISD3, CKS1B, CLDN9, CLEC2L, CLGN, CLPP, CLPTM1, CMTM7, CNBD1, CNGA4, CNN2, CNOT10, CNOT4, CNTFR, COA3, COL12A1, COL13A1, COL20A1, COL24A1, COL6A5, COL7A1, COPA, COPE, COPS9, COQ8A, COX19, COX6A1, COX6A2, COX7C, COX8C, COXFA4, CPT1A, CPXM1, CRABP1, CRACDL, CRACR2B, CRAMP1, CREB1, CRELD1, CRIP1, CRKL, CRYAA, CS, CSAD, CSMD2, CSNK1D, CSNK1G1, CSNK2A2, CSTF2, CTBP1, CTCFL, CTDP1, CTNNA3, CTRB1, CTRC, CTSC, CTSH, CXCR5, CXXC1, CYP2J2, CYP2S1, CYP3A4, CYP3A43, CYP4X1, CYTH1, CYTH2, D2HGDH, DAAM1, DAB2, DACT3, DAPP1, DBX2, DCTD, DCTN6, DDR2, DDX31, DDX43, DDX49, DDX51, DDX52, DDX54, DDX60L, DEF8, DENND2B, DGCR2, DGCR8, DGKH, DHRS9, DIRAS3, DLC1, DLK1, DMRTA2, DNAAF3, DNAAF5, DNAH12, DNAJC5B, DNASE1, DNASE2B, DNTTIP2, DOC2B, DPH3, DPP10, DPP4, DPP7, DPPA4, DPYSL2, DRC10, DRD1, DRD4, DSC1, DTWD2, DTX3, DTYMK, DUSP12, DUSP8, DYNC1H1, DYNC2I2, DYNLT4, EBF4, ECHS1, ECPAS, EDAR, EDN3, EDRF1, EEPD1, EFCAB13, EFCAB8, EFEMP1, EGF, EHD3, EIF1, EIF2AK2, EIF3A, EIF3D, EIF4E2, EIF4G1, ELF1, ELK3, ELMOD3, ELN, ELOA, ELOVL6, ELP1, EME2, EMILIN1, ENAH, ENDOU, ENTREP1, ENTREP3, EPB41L4B, EPHX1, EPPIN, EPPIN-WFDC6, EQTN, ERAP2, ERG28, ESPL1, ESRP2, ESS2, ESYT3, ETAA1, EWSR1, EXOC2, EXOC3L1, F2, F5, FAM131C, FAM151A, FAM171B, FAM177B, FAM180A, FAM185A, FAM199X, FAM217B, FANCC, FAP, FAT1, FBH1, FBXL3, FBXO15, FBXO24, FBXW7, FCGBP, FCGR2A, FCHO2, FDPS, FEM1A, FGF20, FGF21, FH, FHDC1, FHIP1B, FLVCR1, FLVCR2, FMO3, FNDC10, FOS, FOSL2, FOXH1, FOXJ2, FOXR1, FRMD3, FRMD7, FRS2, FTSJ1, FUBP1, FUOM, FUS, FUT1, FUT8, FXYD5, FZD3, GABRB2, GABRP, GALNT14, GALNT17, GARIN5A, GAS2L1, GATA3, GBA2, GBP7, GCA, GDNF, GEMIN7, GET4, GFPT2, GGA1, GGT6, GHRL, GHSR, GJA1, GJA3, GLP2R, GLRA1, GLRX2, GLYAT, GM2A, GMPR2, GNAO1, GNAT3, GNB1L, GNLY, GOLGB1, GOSR1, GOT1, GP1BB, GP9, GPATCH11, GPATCH2L, GPATCH3, GPM6B, GPN2, GPR141, GPR15LG, GPR3, GPR62, GPRASP3, GPRIN2, GRAMD1C, GRB7, GRIA2, GRIA3, GRK5, GRM1, GSAP, GSC2, GSDMB, GSDME, GSG1, GTF2B, GTF3C4, GTPBP3, GTSF1, GUCA1A, GUCA1B, GYPA, GYPB, H4C6, HACD2, HAGH, HAND2, HAUS2, HCLS1, HCST, HDAC10, HDAC6, HDDC3, HDLBP, HEATR4, HECW1, HERC5, HGD, HHEX, HIC2, HINT1, HLA-DMA, HLA-DMB, HLX, HMGA1, HMGCL, HMGN5, HMHB1, HMMR, HNF1B, HNRNPA1L2, HNRNPA3, HOPX, HOXA13, HOXD10, HOXD11, HPGD, HPGDS, HPS3, HPS4, HS3ST3A1, HSCB, HSD17B10, HSD17B2, HSD3B1, HSPA4L, HSPBAP1, HTRA1, HYCC2, ICOSLG, IDO1, IFFO2, IFIH1, IFIT1B, IFNGR1, IFT38, IGFBP4, IGFBP6, IGSF1, IGSF6, IKZF3, IL10RA, IL17A, IL17REL, IL21, IL2RA, IL40, IL7, ILF3, INPP1, INPP5A, INPP5E, INPP5F, INTS15, IPPK, IQCE, IRF2, IRF3, IRS2, ISLR2, ITGAD, ITGB7, ITIH3, ITLN1, ITLN2, ITPK1, ITPKB, ITPRIPL1, IVL, IZUMO2, JAG1, JCAD, KAZN, KBTBD11, KBTBD2, KCMF1, KCNA1, KCNB1, KCNC3, KCND1, KCNIP2, KCNJ14, KCNK10, KCNK2, KCNK5, KCNMB1, KCNQ4, KHDRBS1, KIAA0319, KIAA1210, KIAA1755, KIF17, KIFAP3, KLF6, KLHL31, KMO, KMT2A, KMT2E, KNSTRN, KRT17, KRTAP5-10, KYAT1, L1TD1, LARP1B, LAYN, LEPROTL1, LGALS2, LGI1, LGI3, LHFPL3, LHFPL4, LHX2, LHX8, LILRA5, LIPE, LIPH, LMBR1, LMNB1, LMTK3, LONP1, LPAR6, LPCAT2, LRATD2, LRFN2, LRP6, LRRC2, LRRC20, LRRC23, LRRC47, LRRC57, LRRC8A, LRRC9, LRRTM1, LRTM2, LSM14A, LURAP1L, LYG2, LYL1, LYSMD4, LYZL1, LYZL2, LYZL6, MACC1, MACROH2A2, MAD1L1, MADCAM1, MAF, MAFA, MAFG, MAG, MAGEA10, MAL2, MALL, MALSU1, MAN1A1, MAOB, MAP2K2, MAP3K10, MAP7, MAPK12, MAPKAP1, MARCHF11, MARCHF3, MARCHF9, MARCKS, MARF1, MARK1, MARK4, MAT2B, MBOAT1, MCM2, MCM8, MEAF6, MED21, MED22, MEIS3, METRN, METTL16, MFAP3L, MFN2, MGAT4A, MGAT4B, MIIP, MIP, MKNK1, MLC1, MMP11, MMP24, MOB3C, MOB4, MOGAT1, MORF4L1, MRAP, MRFAP1L1, MRI1, MRPL13, MRPL28, MRPL53, MRPL55, MRPS12, MRPS14, MRPS34, MSL3, MSMB, MTBP, MTERF1, MTFR1, MTHFR, MTMR1, MTMR11, MTMR2, MTMR7, MTR, MUC5AC, MYBBP1A, MYCBP2, MYEF2, MYG1, MYMK, MYO5C, MYO6, MYOCD, MYOM2, MYOZ1, MYOZ3, MYT1, NAA11, NAA16, NAA38, NAA50, NAA60, NAALADL1, NABP2, NADK2, NANOS3, NARF, NCAN, NCBP1, NCOA4, NDUFA1, NDUFA3, NDUFB11, NECAB2, NECAP2, NEDD8, NEDD8-MDP1, NELL2, NET1, NFKBIB, NFKBID, NFKBIE, NGB, NGF, NKAIN1, NKAIN4, NKPD1, NKX3-2, NKX6-2, NME3, NOC4L, NOLC1, NOVA1, NPAP1, NPAS1, NPB, NPPA, NR1I2, NR2C2AP, NRDC, NRIP1, NRN1, NSD1, NSUN4, NSUN6, NT5DC4, NUCKS1, NUDCD3, NXF1, NXPH1, OCA2, OGA, OGDH, OLFM1, OLFML1, OMD, OOEP, OR10AG1, OR10V1, OR11A1, OR11G2, OR13H1, OR2AJ1, OR2L13, OR51D1, OR51E1, OR5K4, OR7G3, ORAI3, ORMDL3, OSBPL11, OSCAR, OSGIN1, OSTM1, OTOP2, OTOS, OTX1, OVCA2, OXGR1, OXNAD1, OXTR, P2RX3, PABIR3, PABPN1L, PAIP2, PALM3, PALMD, PAPPA, PARP12, PARP14, PARP3, PBX3, PCARE, PCBP4, PCDHA1, PCDHA10, PCDHA11, PCDHA12, PCDHA13, PCDHA2, PCDHA3, PCDHA4, PCDHA5, PCDHA6, PCDHA7, PCDHA8, PCDHA9, PCDHAC1, PCDHAC2, PCGF2, PCNA, PCSK9, PCYOX1, PCYT1A, PCYT2, PDE3A, PDE7A, PDE9A, PDGFA, PDGFRB, PDLIM2, PDZRN4, PEPD, PFDN5, PFKFB1, PGAP2, PGBD2, PHF7, PHLPP1, PHTF2, PHYHIP, PI4K2B, PIGB, PIGY, PIH1D2, PIK3R5, PITHD1, PIWIL2, PJA2, PLA1A, PLA2G4D, PLCL2, PLD2, PLD4, PLK3, PLK4, PLSCR2, PLVAP, PLXNA1, PMEL, PMM2, PNPLA1, PNPLA2, PODN, POLE3, POLR1A, POLR1F, POLR2E, POLR2M, POLR3D, POM121L2, POMC, POMGNT2, POMP, POPDC2, POU2AF1, POU3F4, PPFIBP1, PPIB, PPM1J, PPP1R17, PPP1R21, PPP1R37, PPP1R3D, PPP3CB, PPP4R4, PPP6C, PRDM15, PRDM2, PRDM5, PRG4, PRIMPOL, PRKCD, PRKCI, PRLH, PRLR, PRM1, PRM2, PROCA1, PROKR1, PRORP, PRPF8, PRR16, PRR18, PRRT3, PRRX1, PSEN1, PSMA6, PSMB8, PSMC6, PSMD8, PTBP1, PTDSS2, PTER, PTK7, PTPN14, PTPN3, PTPN4, PTPRA, PTPRB, PTPRF, PTPRH, PTRH1, PXDC1, PYGL, PYGO2, PYURF, QPCT, QRICH1, QSER1, QSOX1, QSOX2, RAB18, RAB19, RAB22A, RAB3B, RAB3GAP2, RAB3IL1, RAD1, RAD51C, RAE1, RALYL, RAMAC, RANGRF, RAP2A, RAPGEF3, RAPGEF4, RAPSN, RASEF, RASGRP2, RASL10A, RASSF4, RASSF5, RBM10, RBM25, RBM28, RCVRN, REEP1, RELT, RETSAT, REXO4, RFTN1, RFXAP, RGMB, RGS10, RGS3, RHBDD3, RHEX, RHNO1, RHOG, RHOJ, RHPN1, RIC3, RILPL2, RIN3, RIPK4, RIPOR1, RIPPLY1, RLIM, RNF113A, RNF126, RNF13, RNF168, RNF186, RNF2, RNF212, RNH1, RO60, RPF2, RPL11, RPL27A, RPL35, RPL7A, RPS6KA3, RPS6KC1, RREB1, RRP15, RRP9, RS1, RSAD2, RTL8B, RTN4R, RUSC1, RWDD4, RXRG, S1PR3, SAC3D1, SAMD3, SAMD9L, SAR1B, SASH1, SAV1, SCAF11, SCAND3, SCG3, SCGB2A1, SCML1, SCML4, SCN10A, SCP2, SCUBE2, SCYL3, SDS, SDSL, SEC13, SEC16A, SEC24D, SEL1L2, SELP, SEMA4A, SEPHS1, SERPINA1, SESTD1, SETD1A, SF3B4, SFN, SFTPA1, SH2D3C, SH3BP1, SHC1, SHCBP1, SHISA6, SHOC2, SHPRH, SIAH2, SIDT1, SIRPB1, SIRPD, SIRT2, SIRT7, SKA1, SKOR2, SLC12A3, SLC12A5, SLC15A1, SLC16A10, SLC17A9, SLC24A4, SLC25A17, SLC25A3, SLC25A35, SLC28A3, SLC2A3, SLC2A7, SLC33A1, SLC35D2, SLC37A2, SLC37A3, SLC37A4, SLC39A12, SLC39A5, SLC43A1, SLC48A1, SLC4A1AP, SLC51A, SLC60A1, SLC6A13, SLC6A15, SLC6A19, SLC6A5, SLC6A8, SLC7A1, SLC8A3, SLC8B1, SLFN12L, SLMAP, SLX4, SMAD1, SMAD5, SMAD6, SMARCAL1, SMARCD1, SMIM9, SMO, SMPX, SMTN, SMTNL2, SMUG1, SNIP1, SNPH, SNX22, SNX30, SNX31, SOCS5, SOD1, SOD3, SOX18, SP110, SP3, SP4, SPATA21, SPATA2L, SPATC1L, SPC25, SPCS3, SPDEF, SPG21, SPICE1, SPINT3, SPMAP2, SPMIP11, SPMIP3, SPOPL, SPOUT1, SPRED2, SPRR4, SPRY1, SPRYD3, SPRYD4, SPSB3, SPTAN1, SPTSSA, SPX, SRGAP2, SRRM4, SSBP1, SSRP1, SSTR2, ST6GAL1, STAMBPL1, STAT2, STAT4, STAT5B, STIMATE, STIMATE-MUSTN1, STK32A, STK32C, STKLD1, STMN3, STN1, STRA6, STRAP, STX11, STXBP1, SUDS3, SUGP1, SULF2, SUMO3, SUN1, SUPT7L, SURF1, SURF2, SURF4, SUSD1, SUSD2, SUSD4, SUV39H1, SV2A, SWT1, SYDE1, SYN1, SYNGR2, SYNPO, SYNPO2L, SYNPR, SYNRG, TAF1B, TAFA3, TAFA4, TANK, TAP2, TARM1, TASOR2, TBX1, TCAP, TCEA2, TCERG1L, TCF7L1, TDP2, TDRD7, TDRD9, TEAD2, TEDC1, TFDP1, TFEB, TGFBR2, TGM4, THNSL2, TIFA, TIGD7, TIMP1, TIMP4, TINAG, TINF2, TK1, TKT, TLE3, TLL1, TLR5, TM2D1, TM6SF1, TMC8, TMEM123, TMEM125, TMEM160, TMEM177, TMEM179B, TMEM186, TMEM215, TMEM222, TMEM33, TMEM42, TMEM47, TMEM60, TMEM63A, TMEM65, TMEM72, TMEM87B, TMOD1, TMPRSS7, TNFRSF11A, TNFRSF1B, TNFSF15, TNNI3, TNS2, TOR4A, TPCN1, TPGS1, TPPP, TPST2, TRABD, TRABD2A, TRAF3IP2, TRAP1, TRAPPC12, TRAPPC2L, TRERF1, TRIB1, TRIB2, TRIM29, TRIM44, TRIM71, TRIML2, TRIP12, TRIP13, TRMT1L, TRNP1, TRPM8, TSKS, TSPAN1, TSPAN2, TSTD2, TTC36, TTI1, TTLL10, TTLL8, TTYH1, TUBB2A, TUBE1, TUBGCP6, TULP2, TULP3, TUSC1, TUT1, TXNRD2, TYROBP, UBASH3B, UBE2E2, UBE2H, UBL3, UBR3, UBR5, UCHL5, UCN2, UGT2B15, UGT3A2, UMAD1, UMODL1, UNC45A, UNC45B, UNC79, UPF2, UQCRH, USF3, USH2A, USP11, USP26, USP27X, USP40, VASH2, VAX2, VBP1, VCPIP1, VEGFA, VEGFD, VNN1, VPS11, VPS13D, VPS53, VSIG4, WBP4, WDHD1, WDR38, WDR7, WDR72, WFDC6, WNT3A, XDH, XKRX, YPEL2, ZBED3, ZBED5, ZBED6, ZBTB1, ZBTB33, ZBTB34, ZBTB42, ZBTB8B, ZCWPW2, ZDHHC19, ZDHHC20, ZDHHC23, ZDHHC4, ZFAND2A, ZFP69, ZFYVE21, ZHX1, ZIC1, ZIC4, ZMYM3, ZNF174, ZNF2, ZNF213, ZNF22, ZNF248, ZNF280B, ZNF280D, ZNF296, ZNF318, ZNF354B, ZNF365, ZNF367, ZNF382, ZNF420, ZNF442, ZNF469, ZNF487, ZNF502, ZNF512B, ZNF516, ZNF544, ZNF582, ZNF583, ZNF585A, ZNF619, ZNF674, ZNF71, ZNF740, ZNF75A, ZNF765, ZNF784, ZNF850, ZNF865, ZNF875, ZNHIT6, ZPBP2, ZSCAN32, ZXDB

Column: 12864_2021_7505_MOESM1_ESM.xlsx-Supp_T4_archaic_modern_human-Unnamed_11
Genes (565): AAK1, ABCA8, ABCB10, ABCC12, ABCC6, ABHD1, ABHD14A, ABHD14A-ACY1, ABHD18, ACAD10, ACE, ACSM5, ACY1, ADAM18, ADAM28, ADAM32, ADAMTS15, ADAP1, ADGRF1, ADSL, AGXT, AHNAK, AHR, AKAP4, AKAP8, AKR7A2, ALAD, ALMS1, AMER3, ANKK1, ANKLE2, ANKMY1, ANKRD30A, ANKRD60, APLF, APOBR, APOF, APPBP2, ARHGAP29, ARHGEF40, ARMCX5, ARRDC1, ASCC1, ATF6, ATRX, AVPR2, BAP1, BBIP1, BCAR3, BCAS3, BCL9L, BEND2, BOD1L1, BPI, BPIFA3, BPIFB1, BRD2, BRPF3, C10orf62, C11orf96, C16orf96, C1RL, C1orf116, C1orf159, C20orf144, C2CD2, C2CD3, C3, C6orf141, C8orf74, C9orf153, CALD1, CAPN11, CAPN15, CAPN5, CAPN6, CARF, CASP5, CATSPER3, CCDC102B, CCDC158, CCDC171, CCDC30, CCDC38, CCDC57, CCND2, CCNK, CCT6B, CD1C, CD207, CD300LG, CDCP1, CDH16, CDH23, CDHR3, CDK16, CDK5RAP2, CDKL1, CEMIP, CEMP1, CEP128, CFAP157, CFAP44, CFAP46, CFAP47, CFAP65, CHD3, CHEK1, CIMIP2A, CKAP5, CLCN1, CNTD1, COG4, COL11A1, COL20A1, COL28A1, COL6A3, COMMD3, COMMD3-BMI1, COPA, COQ8A, COX7B2, CPM, CR2, CRACR2A, CRACR2B, CSF2RB, CSGALNACT1, CSMD2, CTRC, CTSC, CUL4B, CXCR1, CYP2F1, DCAF15, DCHS1, DCST1, DDX53, DDX60, DEFB135, DHPS, DHRS2, DISP1, DMRT3, DMXL1, DNAH1, DNAH11, DNAH2, DNAJC11, DNHD1, DNMT3L, DOCK8, DPH1, DSC3, DSG4, DST, EDEM3, EIF4G1, ELAPOR2, ELOA, EML2, ENTHD1, EPHB6, EPPIN, EPPIN-WFDC6, ERC1, ERI1, ETAA1, EVC2, EXOSC10, EYS, FA2H, FAAH, FAAP100, FABP6, FAM114A1, FAM229A, FBRSL1, FBXW5, FCGBP, FHAD1, FHIP1B, FLT3LG, FMR1, FOXM1, FRMD7, FRMD8, FSHR, FTCD, FUT4, GABPB2, GBA3, GBP5, GBP7, GCA, GGT6, GJD4, GLDC, GOLM1, GOT1L1, GPAA1, GPR132, GPR143, GPR153, GPR157, GPR179, GPR62, GPR68, GPRIN2, GPRIN3, GREB1, GREB1L, GRM6, GTF3C5, HDAC10, HEATR1, HERC5, HERC6, HES3, HMCN1, HMGXB3, HR, HSCB, HTT, IFIH1, IFT74, IGBP1, IGIP, IL10RA, IRAK1BP1, ITGA11, ITGB4, ITPRID2, IWS1, IZUMO4, KATNA1, KCNAB2, KCNJ16, KCNS1, KCNV2, KIF15, KIF18A, KIF26B, KLHDC4, KLLN, KMT2C, KNL1, KREMEN2, KRT20, KRTAP10-10, KRTAP19-8, KRTAP24-1, LAG3, LAMA1, LAMP1, LARP1B, LCA5L, LGSN, LIPC, LIPE, LMNB2, LMTK3, LOXHD1, LRP1B, LRRC2, LRRC63, LRRD1, LRTM2, LTK, LYPLA1, LYST, MACC1, MAL2, MAMLD1, MARCO, MAST4, MCHR2, MCM2, MEAK7, MEIS3, MEPE, MFRP, MFSD12, MFSD8, MIIP, MLPH, MMP11, MOGS, MPL, MPP4, MRPL23, MRPL53, MRPL58, MRTFA, MSS51, MTUS1, MUC19, MUC5B, MXRA5, MYEF2, MYH3, MYO7B, MYO9B, MYOCD, NAALADL1, NCMAP, NCOA6, NEK6, NFASC, NFKBID, NFKBIE, NHEJ1, NHERF4, NLN, NLRC3, NLRX1, NOP14, NOP16, NOTO, NOVA1, NPAP1, NPFF, NPHS1, NR6A1, NRIP1, NSMCE1, NUP205, NUTM1, NWD1, OLFML1, OLFML2A, OMD, OPRM1, OR10AG1, OR10C1, OR14A2, OR1K1, OR2AE1, OR2G3, OR4C11, OR52A5, OR5I1, OR5K4, OR5M9, OR5W2, OR8I2, OSBP2, OSBPL6, OTOP1, OTUD5, PACS2, PCDHGB7, PCLO, PCNT, PDSS2, PEX16, PGBD5, PGM1, PHPT1, PHRF1, PIEZO1, PIGZ, PKHD1, PLAAT5, PLD4, PLEKHG1, PLIN5, PLPPR3, PLXNA2, PMEPA1, PNLIP, PNPLA7, POLD3, PPAN, PPAN-P2RY11, PPIC, PPP1R3F, PPP1R3G, PRAM1, PRDM10, PRDM2, PRKCH, PRKCSH, PROKR1, PROM2, PRPSAP1, PRR14, PRXL2C, PSD2, PSKH2, PSORS1C2, PTBP1, PTPN4, PTPRB, PTPRC, RAB11FIP1, RAB23, RAB35, RABL6, RASA1, RB1CC1, RBPJL, RFNG, RHBDD1, RHBG, RNASE10, RNF121, RNF135, RNF44, RPGR, RPL3, RPTN, RSPH1, RSPH9, RTL9, RUSC1, S100A2, SAMD1, SARS2, SCAP, SCARA3, SCRN1, SDR42E1, SDS, SECTM1, SETD5, SH2B3, SH2D3C, SH2D4A, SHROOM2, SHROOM4, SIRPD, SIX5, SLC12A1, SLC12A8, SLC25A45, SLC26A11, SLC27A3, SLC2A10, SLC2A11, SLC32A1, SLC33A1, SLC34A2, SLC35C1, SLC38A10, SLC4A1, SLC5A9, SLC6A15, SLC8A1, SLCO2B1, SLF2, SLITRK1, SLX4, SMUG1, SNX20, SPAG17, SPAG5, SPAG9, SPG7, SPMAP2, SPMAP2L, SPOCD1, SPTA1, SPTBN5, SRFBP1, SRRM3, SSH2, STAB1, STAB2, STARD6, STARD9, STAT2, STK32B, STK36, STX11, SUMO3, SUV39H1, SV2C, SYCE3, SYNE2, SYNRG, TBC1D22A, TBC1D3, TBC1D30, TBCC, TBKBP1, TCF20, TCF3, TCHH, TDRD5, TECTA, TENM4, TEPSIN, TEX2, TEX264, TFDP3, TIGD3, TKTL1, TMC2, TMEM235, TMPRSS2, TMPRSS3, TMPRSS7, TNFSF15, TNRC18, TOP2A, TOP6BL, TP53TG5, TPGS2, TPO, TREM2, TRO, TRPM4, TSGA10IP, TSKS, TSKU, TSPOAP1, TTC22, TTC31, TTC6, TTF1, TTLL10, TTLL2, TTLL5, TTN, UBQLN3, UCP1, UIMC1, UPP2, URI1, USH2A, USP26, UTRN, VAV1, VCAM1, VCAN, VIT, VOPP1, VPS13B, WWC2, ZBP1, ZBTB24, ZC4H2, ZDHHC19, ZIK1, ZNF106, ZNF185, ZNF25, ZNF287, ZNF292, ZNF345, ZNF420, ZNF442, ZNF469, ZNF500, ZNF501, ZNF502, ZNF510, ZNF516, ZNF530, ZNF57, ZNF572, ZNF749, ZNF816, ZNHIT2

Column: 12864_2021_7505_MOESM1_ESM.xlsx-Supp_T4_archaic_modern_human-Unnamed_12
Genes (608): ABCB10, ABHD14A, ABHD14A-ACY1, ABHD14B, ACAD10, ACAD8, ACER1, ACSBG2, ACY1, ADAM28, ADAMDEC1, ADD1, ADGRG7, ADPRM, AGXT, AHR, AKIP1, ALDH1A3, ALG2, AMBN, AMDHD2, AMER3, AMN, ANAPC11, ANKRD7, ANXA7, AP5Z1, APEX2, APMAP, APOBEC3H, ARFGAP1, ARFIP2, ARHGAP19, ARL13B, ARMC5, ARRDC1, ARSJ, ATP1A3, ATP5MJ, ATP6V0C, ATP6V0E2, AVPR1B, AZI2, B3GALT4, B3GNT5, B4GALT2, BBIP1, BCAR1, BCKDHB, BCL2L11, BEST2, BGN, BHLHE40, BIRC2, BMP10, BNIP1, BOD1L1, BPIFA3, BROX, C1QTNF2, C1QTNF5, C1QTNF8, C1orf116, C4orf33, C6orf141, C9orf43, CA11, CALML4, CAPN15, CASQ1, CBFA2T3, CBX4, CCDC117, CCDC158, CCL18, CCN5, CCN6, CCND2, CCNH, CCNI, CCR1, CCR6, CCS, CD151, CD81, CDC23, CDC27, CDH16, CDK5RAP3, CDNF, CDPF1, CEL, CENPW, CEP41, CEP57L1, CES2, CFAP410, CHRNB3, CHTF18, CKAP2L, CKLF, CKLF-CMTM1, CLN8, CLSTN1, CLXN, CMTM1, COL10A1, COL20A1, COL6A1, COPS7A, CRACR2B, CRYGS, CST7, CTNNBL1, CTRB1, CTRC, CTU2, CUZD1, CXCR5, CYLC1, CYP1A2, CYP26B1, CYRIB, DBH, DBP, DCAF15, DCAF8, DCTN4, DCX, DDX49, DDX51, DENND2D, DHPS, DHRS1, DHRS2, DHX29, DMPK, DMRTA2, DMWD, DNAAF11, DNAJC3, DOK1, DPH3, DPPA4, DSC3, DTWD1, DUT, E2F6, ECRG4, EDA2R, EDEM3, EFCC1, EFNA4, EIF2S2, EIF3D, EMC10, ENAM, ENGASE, EOMES, EPPIN, ERBIN, ERLIN2, ERMN, ERRFI1, EXOSC2, FAAP100, FABP12, FAF2, FAM151A, FAM177B, FAM3D, FAM50A, FBXL3, FBXW2, FCRLA, FEM1B, FGF8, FHL3, FIBCD1, FIS1, FKBP10, FLT3LG, FMR1, FNDC8, FOXM1, FOXR1, FRMD8, FUS, GAS2L1, GBP2, GBP4, GBP7, GCSH, GDAP2, GDI1, GET3, GET4, GJA8, GLOD4, GLRX2, GPALPP1, GPATCH11, GPN1, GPNMB, GPR132, GPR153, GPS1, GPX3, GRIK5, GRTP1, GRXCR2, GSK3A, GTF2F1, GTF3C5, GTSF1, H2BC5, HAND2, HAUS3, HCCS, HDAC10, HERC5, HLA-DMA, HLA-DMB, HLA-DQB1, HLX, HMGN1, HMHB1, HNRNPLL, HOMER3, HOXC9, HOXD11, HPGDS, ICAM2, ICAM3, IDO1, IFT38, IFT57, IGLL5, IKZF3, IL18BP, INTS15, IRAK1BP1, ITGA5, ITGB4, ITPRIPL2, JAK3, JCHAIN, KAT2A, KAT7, KCNA4, KCNC3, KCNJ14, KCNK4, KCNMB1, KCTD3, KDM8, KHSRP, KIAA1143, KIF15, KLF4, KLHL31, KLHL35, KRT33B, LAMP1, LAT2, LCN10, LEUTX, LGSN, LHX5, LMNB2, LOX, LRRC42, LRTM2, MAFG, MAGOHB, MAL, MAMDC4, MAN1B1, MANBAL, MAPK12, MAPK15, MAT2B, MCRIP2, MED10, METRNL, METTL21C, METTL23, MFRP, MFSD11, MICAL1, MIDN, MINDY3, MKNK1, MLST8, MMP11, MOB3A, MOB3C, MORN4, MPND, MRM3, MRPL49, MRPS33, MRPS5, MSL3, MSLN, MTERF3, MTMR11, MTSS2, MXD3, MYH3, MYL4, MYMK, NAA30, NADK2, NAGLU, NAMPT, NAXD, NCF4, NCMAP, NCOA6, NDUFA11, NEUROD1, NFKBIB, NFKBID, NLE1, NLK, NLRX1, NME4, NOP14, NOP9, NOTUM, NR1H2, NRBP2, NT5C1B, NT5C1B-RDH14, NT5DC4, NTS, NUFIP1, OAT, OSCAR, OSR1, OTOS, OTP, OXGR1, P3H4, PABPN1L, PACSIN1, PALMD, PCYT2, PDCL, PDYN, PEA15, PEG10, PFDN4, PHIP, PIANP, PIGS, PIRT, PJA2, PLA2G3, PLCD1, PLCG1, PLD4, PLEKHF2, PLEKHG7, PLK5, PLP1, PNLIP, PNOC, PNPLA2, PODN, POLD1, POLR1F, POLR2L, POMGNT1, PPAN, PPAN-P2RY11, PPM1J, PPP2R1B, PRDM12, PRDM14, PRIMPOL, PRKCSH, PRPF18, PRPF31, PRPF38B, PRR27, PRR29, PRRT3, PRSS21, PRSS37, PRSS56, PSMA7, PTAFR, PTEN, PTOV1, PUF60, PUM3, PYCR1, RAB12, RAB28, RAD51AP2, RAD54L, RAE1, RANBP1, RANBP3, RAP1B, RASEF, RB1CC1, RBM14-RBM4, RBM15, RBM4, RCVRN, RETSAT, REXO4, RFC2, RFX1, RFXANK, RGP1, RGS11, RGS16, RGS19, RHPN1, RIC3, RLF, RNF222, RNF25, RNF44, RNH1, RNPEPL1, RPL3, RPL36, RPL37, RPL38, RPTN, RRP1, RTKN, RTN4RL2, RUVBL2, S100A2, SACK1A, SACK1F, SAXO4, SAXO6, SCARF1, SCML1, SCN4A, SCO1, SDSL, SEC24D, SECTM1, SERPINA1, SERPINB7, SESN1, SETD1A, SETMAR, SFRP1, SFXN3, SH3GL1, SIGLEC8, SIRPD, SIRT7, SKA1, SKOR1, SLA2, SLC16A1, SLC16A5, SLC22A31, SLC25A41, SLC25A45, SLC25A51, SLC2A7, SLC30A2, SLC4A1AP, SLC67A2, SLC6A15, SLITRK3, SLX4, SLX9, SMCP, SMIM9, SNRK, SNX14, SOX11, SPA17, SPAG5, SPANXN4, SPCS3, SPDEF, SPDL1, SPO11, SPOP, SPOPL, SPTBN2, SRFBP1, SRRM1, SSTR1, STAC, STARD10, STARD6, STAT5A, STC1, STK36, STKLD1, STOML1, STX19, STX1A, STX6, SULT1C4, SUN3, SVIP, SYCE3, SYNCRIP, SYS1, SYVN1, TAC4, TADA1, TAFA3, TBC1D23, TBC1D24, TBCCD1, TBX1, TBXT, TCF3, TCN1, TDRD7, TEX2, TGIF2, TGIF2-RAB5IF, TGM4, THAP3, THSD1, THYN1, TIFA, TIMM17A, TLX1, TMEM11, TMEM220, TMEM237, TMEM82, TMIGD1, TMPRSS11B, TMPRSS7, TMX1, TOP1, TOPBP1, TP53AIP1, TP53INP2, TPGS2, TRAF7, TRAPPC2L, TRAPPC4, TRIM63, TRIM68, TRMT2A, TRMT61A, TRMU, TRNP1, TRNT1, TRPM5, TSPAN4, TSSK3, TTF1, TTI1, TTLL10, TUBE1, TUBGCP6, TYRP1, UAP1L1, UBALD1, UBE2H, UNC119, UNG, UPF1, USP26, UTP11, VCAM1, VCL, VMA21, VMAC, VOPP1, VPS52, VSNL1, WDR3, WDR5, WDR83, WDR93, WFDC6, XRCC3, YBEY, YIPF2, YJU2, YTHDC1, ZBTB24, ZDHHC8, ZG16B, ZNF200, ZNF205, ZNF35, ZNF367, ZNF384, ZNF467, ZNF469, ZNF501, ZNF502, ZNF572, ZNF585A, ZNF729

Column: 12864_2021_7505_MOESM1_ESM.xlsx-Supp_T4_archaic_modern_human-Unnamed_15
Genes (662): ABAT, ABCA10, ABCA5, ABCB10, ABHD1, ACAD8, ACMSD, ACOT11, ACOT13, ACOT8, ACOX2, ACOX3, ACSF3, ACSM5, ACSS2, ACTA1, ADAM2, ADAMDEC1, ADAMTS13, ADAMTSL3, ADGRD1, ADRB2, AHCY, AHCYL2, AIRIM, AK1, AKAP1, ALDH16A1, ALDH18A1, ALDH1L2, ALK, AMACR, AMBRA1, ANK1, ANKDD1A, ANKRD2, ANKRD49, ANKRD50, ANKS4B, APEH, APOBEC4, ARB2A, ARHGAP26, ARID1B, ARID3B, ARL6IP1, ARL9, ART3, ASAP1, ASB11, ASIP, ASTN1, ASTN2, ATL1, ATXN7L1, B3GLCT, BAG5, BARD1, BCAP31, BICDL2, BKGD, BPI, BRAF, BRCA1, BTAF1, C17orf67, C22orf31, C3orf62, C4orf33, C5orf15, C8B, CACNA1C, CACNA1D, CADM2, CAGE1, CALCB, CARD19, CASP7, CATIP, CAV1, CAV2, CAVIN4, CBX2, CBY2, CCDC38, CCDC70, CCDC82, CCNJ, CCNT2, CD27, CD48, CD93, CDH1, CDH6, CDK5RAP1, CDKL3, CDRT4, CELA1, CENPE, CENPM, CEP68, CEP97, CETN3, CHMP4B, CIB4, CKB, CLDN17, CLEC5A, CLK3, CNGA2, CNTN6, COA5, COA8, COBL, COG6, COIL, COL11A1, COL22A1, COL6A3, COL9A3, COMMD1, COQ10B, CPEB3, CROCC, CRTC3, CRYM, CSPP1, CTTN, CUL1, CUX2, CXCL10, CYB5R1, CYFIP1, CYP1A1, CYP1A2, CYP26A1, CYP26C1, CYP27B1, DACT1, DAPK1, DBI, DCC, DCST1, DDC, DEFB119, DEUP1, DIPK1A, DLGAP1, DNAAF8, DNAH3, DNAH9, DNAJA1, DNAJB9, DNTTIP2, DOCK2, DPEP3, DSCAM, DTD1, DUSP19, ECHDC1, ECRG4, EDC3, EEA1, EHBP1L1, EIF2S2, ELF2, EMC2, ENKUR, ENTPD1, ENTPD7, EPHB4, EPS15, ERBB4, ETNPPL, ETV4, EYA1, F9, FABP5, FAF1, FAM107B, FAM114A2, FAM131B, FANCA, FANCB, FAT4, FBN3, FBXL22, FBXO10, FBXO28, FBXO31, FBXW10, FBXW10B, FBXW11, FCHSD2, FCMR, FCRL4, FER, FGA, FGD6, FGF13, FGF18, FGFBP3, FHL1, FLACC1, FN3K, FOXI1, FOXJ3, FRMD6, FRMD7, FRMPD1, GAK, GALR1, GAPDHS, GCNT7, GEMIN7, GGT6, GGT7, GLRA1, GNG10, GNG4, GNPTAB, GOLGA1, GP2, GPATCH8, GPR139, GPR15, GPR174, GPRASP2, GPRC5A, GPRC5B, GPRIN2, GRHL3, GRIA1, GRIA2, GRID1, GRIK3, HADH, HEATR5B, HECA, HEPACAM2, HEPH, HERC2, HIPK2, HMGA2, HMMR, HOPX, HPS5, HS3ST4, HSD3B7, HSPA13, HSPD1, HSPE1, HTR4, IFT80, IFT81, IGHMBP2, IGSF3, IGSF9B, IKZF1, IMMP2L, INHBC, INPP4B, INPP5J, IPO4, IQCB1, ISG15, ITGA2B, ITGA9, ITGBL1, ITPR3, JAM3, JHY, JMJD1C, JPH3, JRKL, KATNIP, KCNK10, KDM3A, KDR, KIAA1549, KIF1C, KIF22, KIF27, KIRREL2, KIT, KLHDC4, KRIT1, KYNU, LAMC2, LAMC3, LAP3, LATS2, LCAT, LCLAT1, LDAF1, LHFPL3, LIAS, LILRA6, LIMD1, LIN28B, LINGO2, LMF1, LRIG3, LRP1B, LRRC32, LRRC36, LRRN3, LSM3, LTF, LYST, MAFK, MAOA, MAOB, MAP3K1, MAP3K19, MAP3K4, MAP7D2, MAP7D3, MAPK10, MARCHF10, MARCHF7, MARK2, MARK3, MARVELD3, MATN2, MBD2, MBP, MC1R, MCF2, MCHR2, MED23, MERTK, METAP2, METTL22, METTL8, MFAP3, MGAM, MICOS10, MIER3, MIF4GD, MIIP, MITF, MKKS, MMP16, MOB4, MORC1, MPV17L, MRPL11, MRPL52, MSI2, MT1F, MT2A, MTIF2, MTRF1, MVK, MYBPC1, MYLK3, MYO15A, MYO9A, MYOF, NAPRT, NCAPD3, NCAPG, NCOA6, NDUFB1, NECTIN3, NEK1, NEK4, NFAM1, NFKBIZ, NID2, NINJ1, NIPA2, NIPBL, NKAIN2, NOCT, NOL4, NOLC1, NOSTRIN, NOTCH2, NPAS3, NPFFR2, NPTX1, NR2F2, NR3C2, NRF1, NRG2, NRG4, NRXN1, NT5DC2, NTAN1, NTM, NUDT15, NUMB, NUP133, NUP54, NXPE3, OLIG1, OMA1, OPCML, OPTC, OR10K1, OR13C8, OR2B11, OR4D6, OR51A7, OR9A4, OTOF, P3H2, PAFAH2, PARP12, PARVG, PCDH18, PCDHA1, PCDHB4, PCSK5, PDE4D, PDE4DIP, PDE5A, PDE7B, PDILT, PDRG1, PDXDC1, PEX7, PHF2, PHF20, PHLDB3, PIK3C3, PITRM1, PJA2, PKD1L1, PLA2G2E, PLA2G3, PLAC1, PLAC8L1, PLAG1, PLCE1, PLEKHH1, PLEKHM3, PLIN3, PLPP1, PLPP5, PLXNA4, PML, POLI, POLR1E, POP1, PPFIBP1, PPM1D, PPP1R13B, PPP2CA, PRICKLE4, PRKAG1, PRKCZ, PRKG2, PRMT3, PRR11, PRSS2, PRSS3, PRX, PSMB7, PSPH, PSTK, PTPN4, PTPRR, PTPRS, PUSL1, RAB3GAP1, RABGAP1L, RABL3, RALY, RANBP17, RAPH1, RBM11, RBP5, RCSD1, REC114, REEP1, RELL1, RELT, RFTN2, RHBDD1, RHPN1, RIMKLA, RNASE6, RNF103, RNF144B, RNPC3, ROBO1, RPL3, RPL31, RRN3, RSL1D1, RTP3, RUBCN, S100A12, SAE1, SCARB2, SCN9A, SCP2D1, SCPEP1, SCRIB, SDAD1, SDK2, SEC24A, SEC63, SEMA3D, SEMA6A, SENP5, SENP7, SEPTIN10, SERINC3, SETBP1, SETD9, SETMAR, SF3B1, SGCD, SH2D5, SH3GL2, SHC4, SIAE, SKA2, SKP1, SLC22A13, SLC22A15, SLC25A38, SLC35D1, SLC35F5, SLC39A7, SLC39A8, SLC41A2, SLC43A1, SLC46A1, SLC5A1, SLC5A4, SLC67A1, SLC6A1, SLC6A17, SLC9A6, SLCO1A2, SMC4, SMG1, SMG6, SMIM23, SMO, SMYD2, SNAP29, SNRPD1, SPATA19, SPATA21, SPATA7, SPHKAP, SPINT1, SPMAP2L, SPMIP7, SPTAN1, SPTBN5, SREBF1, SRP72, SRRM2, STAB1, STARD5, STARD6, STK10, STK11IP, STKLD1, STRIP2, STS, STX7, STXBP6, SUN3, SURF2, SUSD3, SYNM, SYTL1, TAOK1, TAS2R1, TAS2R16, TAS2R3, TAS2R38, TBC1D9, TBXAS1, TCTN1, TCTN3, TEKT3, TEX14, TF, TFCP2L1, TH, THBS2, THUMPD1, THYN1, TLX3, TMEM114, TMEM132D, TMEM242, TMEM59L, TMEM71, TNFRSF9, TNKS2, TOE1, TOGARAM2, TP53BP1, TRAPPC8, TRIM16, TRIM59, TRIO, TRMT10B, TRMT61A, TRPV6, TSTD2, TTC39A, TUBGCP5, TVP23B, TVP23C, TXN2, TXNRD2, TYK2, UBE2B, UBXN10, ULBP3, UMOD, UNC93A, URB2, USP45, UVRAG, VDAC1, VEZT, VPS26B, VRK1, VWC2, VWDE, WASF3, WDR17, WDR62, WDR90, WFDC8, WIPF2, WIPF3, WNK2, WWC1, XCR1, XPC, XPO6, YWHAH, ZC3H3, ZFAT, ZFYVE19, ZMYND10, ZNF236, ZNF286A, ZNF436, ZNF492, ZNF516, ZNF521, ZNF555, ZNF622, ZNF679, ZNF780B, ZP2, ZPBP, ZZEF1

Column: 12864_2021_7505_MOESM1_ESM.xlsx-Supp_T4_archaic_modern_human-Unnamed_16
Genes (267): ABCE1, ABHD3, ADSL, AGO1, AIDA, AKAP8, ALG9, AMPH, AMY1A, AMY2B, ANAPC10, ANK2, ANO1, ANO3, ANXA2, ARSJ, ASAP2, ASIC2, ATG10, ATP1A3, ATXN10, BAP1, BBIP1, BCL2, BIRC2, BRAF, BRD4, BUD23, CACNA2D1, CADPS, CADPS2, CALN1, CAPN5, CAPS, CASP1, CCDC188, CCNJL, CDC27, CDH10, CEP41, CEP57L1, CHODL, CLSTN1, COG5, CORO2B, CR2, CSMD2, CTNNBL1, CTNND2, CXCL13, CXCL3, CYRIB, DAPP1, DGCR8, DHRS12, DLGAP1, DNAH1, DTNA, DUS4L, DYNC1H1, E2F6, EFCC1, EHBP1, ELAVL4, ELP6, ENTHD1, EPSTI1, ERBB4, ESCO1, EXOC6B, EXTL1, FAAH, FAF2, FAM117A, FAU, FBXL19, FBXW7, FDXACB1, FERMT2, FGF12, FGF14, FHOD3, FIBCD1, FNBP1L, FOXO1, FRMD8, FZD3, GALNT10, GALNT2, GBP2, GBP4, GBP5, GBP7, GCNT2, GDF6, GK2, GLI3, GLYCTK, GPM6A, GPR22, GPT2, GRIK5, GTF3C5, HEG1, HERC5, HIVEP2, HSD3B7, HSDL2, IGFL2, IGFL3, IL7, INPP5F, JMJD6, KAT7, KCNA4, KIAA1143, KIF15, KIF18A, KIFAP3, LARGE1, LDHD, LEMD3, LYST, MAGI2, MAL, MAP2, MATR3, MCM4, MCMBP, METTL15, METTL23, MFRP, MFSD11, MRPL49, MRPS5, MYH3, MYL4, MYLK3, NADK2, NCOA6, NDUFA11, NEB, NWD2, ORAI3, OTUD4, OTX1, PACSIN1, PAIP2, PCCB, PCDH9, PDCD4, PDZD2, PHF7, PLAAT2, PLAAT3, PLAAT4, PLAC8L1, PLXDC2, POU2F2, PPIL4, PPM1M, PPP2R1B, PRDM2, PRKDC, PROM2, PSTPIP2, PTPN23, PTPRD, RABAC1, RANBP1, RANBP3, RASSF3, RBFOX2, RBL1, RIF1, RNF148, RNF220, RNF26, RNPC3, ROBO2, SAMHD1, SAXO6, SCAP, SCYL3, SEC23IP, SEC24D, SEMA3G, SEMA6D, SESN1, SETD1A, SF3A3, SGMS2, SGSM3, SH3RF2, SHOC2, SIK2, SIPA1L1, SKP2, SLC12A5, SLC16A1, SLC1A1, SLC2A5, SLC35B1, SLC4A10, SLC4A4, SLIT2, SLITRK1, SMAD9, SNRPD1, SORCS2, SPIDR, SPOP, ST7, STAC, STAG1, STX1A, SYT6, SYVN1, TBC1D23, TBX1, TDRD3, TDRD7, TFAP2D, TGM4, THTPA, TLE3, TM7SF2, TMEM123, TMEM42, TNFRSF21, TNRC6B, TNS1, TP53INP2, TPD52, TRIM71, TRMT2A, TWF2, USP33, USP54, UTP11, VAPA, VOPP1, VPS51, WDPCP, WDR59, WDR82, WIZ, ZBBX, ZBTB20, ZBTB34, ZDHHC8, ZFHX4, ZFPL1, ZNF197, ZNF2, ZNF205, ZNF213, ZNF35, ZNF407, ZNF501, ZNF502, ZNF514, ZNF521, ZNF574, ZNF717, ZNHIT2, ZNRF1
